Paper: PMC7343830
Source: Rummagene, which extracts columns of genes from supplementary tables. Genes are given as human symbols even where the study used another organism, and not in the table's order.

Column: 41598_2020_68178_MOESM4_ESM.xlsx-Sheet1-Unnamed_1
Caption: up-regulated and 34 down-regulated were identified between TC and CH groups (Fig. 3a, Table **S3**)  Supplementary table S3
Genes (92): RASD1, RGS5, DES, C4A, OLFM4, LVRN, HSPB8, POPDC2, BTF3, ASB2, CHRDL1, COL22A1, CFAP54, HSPB1, ITGB1BP2, CLEC19A, NEFM, MYOM1, CYP2W1, C1QA, NR4A3, KCNF1, TNNC2, CD4, SPIRE1, ETNPPL, DMGDH, NELL1, RSPH4A, NR4A2, ACTC1, CELSR1, PAMR1, SERPINB2, FAM151B, RIMS1, DKK1, MARCO, UPK3B, SST, TNC, CACNA1H, CXCL8, BHMT, MYH11, LY86, LAMA2, TMEM108, HPSE2, RNF222, MYL1, FRMPD3, SCD, SCN3A, LGALS1, SMAD7, RFX2, IFNLR1, CYP26A1, TF, TPPP3, SLC35F1, TMEM200C, KCNIP1, CASQ2, BTNL2, CPA1, EDA2R, STK31, NRXN1, HSPA1A, PRRX1, RRAD, SLC26A4, MYO3B, RPL17, STMN2, HKDC1, ACTA1, LYG2, BFSP2, LTBP2, HNRNPK, ACE2, IRX1, RANBP3L, PLEK2, MUC16, TACSTD2, ZNF385B, CAP2, NGFR

Column: 41598_2020_Article_68178.nxml--Unnamed_0
Caption: downstream pathways of HIF signaling (Fig. 3c, Table S4b). In addition, eight DEGs, namely HSPB**1**  Potential key differentially expressed genes (DEGs) and their functions related to hypoxic adaptation in the Tibetan chickenAngiogenesis, blood circulationPRRX1NRXN1NGFRACE2IL8LVRNCASQ2HK2PPP1CBNotch2NUMBNLNAGTCTSAEMP2ALBMLST8VAV2PPP1R12ASTK4NCALDPLCB1CKIAPOHGNG2Ion transportCACNA1HEnergy metabolismNR4A3FABP3AKT2IDH3BSIRT5
Genes (30): LVRN, CASQ2, NRXN1, PRRX1, CACNA1H, FABP3, NUMB, NR4A3, PLCB1, NCALD, ACE2, MLST8, STK4, VAV2, AGT, EMP2, AKT2, HK2, PPP1R12A, ALB, GNG2, NLN, NGFR, CHKA, CXCL8, IDH3B, SIRT5, PPP1CB, APOH, CTSA

Column: 41598_2020_68178_MOESM11_ESM.xlsx-Sheet1-Unnamed_1
Caption: and all reactions were run in triplicate. The primer information is listed in Table **S10**  Supplementary table S10
Genes (10): CCR5, RRAD, CACNA1H, HSPB1, FABP4, HPRT1, CD4, TF, NOX4, CXCL8

Column: 41598_2020_68178_MOESM10_ESM.xlsx-Sheet1-Unnamed_1
Caption: coefficient of the fold change in the seven genes was 0.21 (Fig. S8b, Table **S9**)  Supplementary table S9
Genes (6): TF, DES, BHMT, HSPB1, MYH11, CAP2

Column: 41598_2020_68178_MOESM8_ESM.xlsx-Sheet1-Unnamed_2
Caption: 387 DEPs including 249 up-regulated and 138 down-regulated in the TC (Fig. 5a, Table **S7**)  Supplementary table S7
Genes (261): HK2, AGT, PPP2R2C, DICER1, PDLIM7, PRSS35, ARID3A, CLUH, SUN2, NUDT5, COG2, QSER1, KPNA4, PAXIP1, POSTN, ARPP19, EWSR1, VTN, TDRP, MLST8, PSMD5, WDR6, APOC3, MTFR1, RBP4, SEC61B, NUMB, TCIRG1, YIPF4, VAV2, ACSL3, MRPS23, HMGN2, POLR2E, CHST3, BHMT, TUBG1, IER3IP1, CTSS, AKAP1, GAA, TMEM167A, MRPL9, MTX2, SEC24B, PLAG1, OBI1, SRRM1, PEPD, STK4, ARGLU1, APRT, SLC60A2, GEMIN4, SPECC1L, MAD1L1, MED21, TMSB15B, CTSA, HACL1, MRPL39, SGTB, ALB, TMEM43, PDS5A, MVD, ERBIN, SPTLC1, KRT14, MRPL37, MAN2B2, KTN1, STIM1, GUCA2B, SH3PXD2B, PPP1R12A, UBA7, ENPP3, PALM2AKAP2, LAMB2, CALCOCO2, POLDIP2, NSDHL, PLCB1, SELENOS, CPZ, UPK1B, NDUFV3, FBN1, APLP2, AGO1, LAMB1, TARDBP, ARF6, GFER, PNO1, PHF5A, CLN6, THOC2, EIF2B5, ACAD11, MON2, LNPK, TXN, ITGA7, GALNT1, TSPAN3, NCALD, GPS1, QSOX2, AOAH, VPS37C, TXN2, NAGA, RFC3, APBB2, SH3KBP1, HMGN1, NLE1, HERC4, CHKA, LSM4, FILIP1L, PKD2, CLDN1, CWH43, GFM2, MAVS, MRPS18A, MYH11, SERPINA1, TMEM165, ALG2, NDUFS8, TMEM94, CLU, ADRM1, MAT1A, EHHADH, FBLN1, NAA20, PTRH2, TBL3, INTS11, PDLIM3, TMEM245, HSPH1, TSPO2, RPS21, AGA, STX18, REPS1, TMEM11, CIAO2B, MAU2, AKT2, PREB, SBF2, TMUB1, F11R, BRI3BP, PCMT1, COA3, COBLL1, TF, TSLIG3B, NUBP2, GPX3, TUBAL3, GOLGA4, APOH, PPP1CB, CMBL, DES, HYI, TMEM164, HSPB1, FNBP4, AAMDC, EMP2, APOB, NDUFA6, NSMCE4A, NSUN2, HIBADH, PDXK, TRAPPC9, PSME4, COL3A1, ZNHIT6, FGA, GNAI1, TRAPPC6B, IDH3B, RWDD1, ZNF687, GNG2, RRP7A, SIRT5, CIAPIN1, CRLF3, CDC40, UBA5, GLB1L2, RPL22L1, NLN, TPM4, FABP3, NOVA1, SEC61A1, ATAD2B, ABCB6, MIF, LONP2, SMPD4, RPS27A, SLMAP, FHL3, EP400, LSS, XYLB, WDR33, TXNDC11, ITGB5, E2F6, PRIM1, PMS1, PLRG1, ANO10, HNMT, CAP2, CHDH, ATP5MK, TPTE2, ABCC3, GORASP1, CDS2, P3H4, FAM120B, PTPRC, TTC28, EPHA3, CRYZ, FAM3C, CYB5B, PEX14, DHDH, RC3H1, ABL1, IRF6, SPINK5, PRKAG2, MRPL44, BAIAP2, CDK2, CPXM2, DST, DLG1, HAGH, VPS33B, PGAP1
